Paper: PMC8075123
Gene lists read by software from the paper's tables and supplementary files (Rummagene). Names were converted to human gene symbols, whatever the organism studied; row order is not kept.

Column: 1415-4757-GMB-44-2-e20200124.nxml--Genes
Caption: GAPDH and calculated with the method of 2-ΔΔCT. The primers used are listed in **Table 2**  Primers were used in q-PCR analysisSM-MHCSM22MMP-2MMP-3MMP-9CXCR3CXCR4CXCR6
Genes (7): CXCR3 MMP2 MMP9 TAGLN MMP3 CXCR4 CXCR6
